Paper: PMC6036478
Gene lists read by software from the paper's tables and supplementary files (Rummagene). Names were converted to human gene symbols, whatever the organism studied; row order is not kept.

Column: ol-16-02-1736.nxml--Symbol
Caption: common downstream genes of CIN, CIMP and MMR. These 236 genes were shown in **Table IV**  Common downstream genes of chromosome instability, CpG island methylator phenotype and mismatch repairTRMUTSEN15TSEN2TSEN34TSEN54UBAP2UNKLUPK1AUPK1BUPK2UPK3AUPK3BVEZTVN1R1VNN2VPREB1XAGE1BXAGE2YAE1D1YIPF3YIPF4YRDCZCCHC17ZFRZNF461ZNF772
Genes (33): ADGRG6, ATP9B, COMMD7, CTC1, CYB5D1, DYNLRB1, EIF6, EMC6, EXOSC9, HEATR4, HERPUD2, HSPA4L, IVD, KBTBD2, METTL25B, NCBP3, NDUFAF1, NLRX1, PRPSAP2, RALBP1, RHEB, RNF145, ROCK2, RPL22L1, RTF2, SERINC3, STX16, TGFBR2, TM9SF4, TMEM102, TMEM176A, TRIM7, TUFT1

Column: ol-16-02-1736.nxml--Name
Genes (17): BRD3, CAB39L, EIF5A, FBXO21, FOXO3, H2AJ, HNRNPL, HPSE, INO80D, LYG1, MLH1, MTA2, RAB12, RAPGEF6, SEC22B, STRN3, TGFBR2

Column: ol-16-02-1736.nxml--List_of_common_genes
Genes (30): A1BG, A1CF, ABCC5, ABHD12, ABHD6, ABI3, ABI3BP, ACOT13, ADAT1, ADAT2, ADAT3, AGR2, AGR3, AMBN, ANO5, APOBEC1, AZGP1, BCS1L, BFSP1, BFSP2, BSCL2, CARHSP1, CCDC179, CCDC68, CCIN, CD101, CD200, CD200R1, JAML, MCUB

Column: ol-16-02-1736.nxml--Unnamed_1
Genes (30): CD248, CDKAL1, CEP120, CFAP58, CGREF1, CGRRF1, CLASRP, CLEC2A, CLK2, CLK3, CLK4, CLN6, CLN8, CNBD1, COASY, COMMD10, COMMD7, COMMD8, CPA1, CPA4, CPN1, CPN2, CRISP3, CRYBA1, CRYBB1, CXADR, CYLC1, DCDC2, DEFB110, MIA2

Column: ol-16-02-1736.nxml--Unnamed_2
Genes (30): DEFB131A, DEFB134, DEFB135, DNAJC9, DYSF, EMB, ENAM, ETV7, FAM149B1, FAM3C, FAT4, FBXO38, FJX1, FLCN, FNIP2, FOXQ1, FUZ, GABRR1, GABRR2, GNPTAB, GNPTG, GP2, GRID2, GRID2IP, GRXCR1, GSX2, GTPBP1, GTPBP3, HAS1, HAS3

Column: ol-16-02-1736.nxml--Unnamed_3
Genes (29): HECA, HES2, HES3, HGFAC, HHLA2, HLA-DOA, HLA-DOB, HMGN3, HOXC13, HPCA, IGLL1, IGSF3, IGSF6, IGSF9B, IKBIP, INTU, KBTBD6, KBTBD7, KCNK10, KCNK2, KCNK4, KIAA0319, KLF7, KLK5, KLRF2, KRTAP24-1, KRTAP25-1, KRTAP27-1, L3MBTL1

Column: ol-16-02-1736.nxml--Unnamed_4
Genes (30): LCE1A, LCE1B, LCE1D, LCE1E, LCE3B, LCE3C, LCN1, LETM1, LIAS, LIPT2, LMBR1L, LRRC4, LRRC4C, LXN, LYPD3, MARCO, MCU, MDGA1, METTL9, MICU1, MICU2, MMS22L, MSRA, MSRB2, MSRB3, MTERF4, MTO1, MUCL1, MYO7A, SLC75A1

Column: ol-16-02-1736.nxml--Unnamed_5
Genes (30): LTO1, NAIP, NCDN, NCR3, NCR3LG1, NSUN4, NTNG1, NTNG2, OR10H1, PANK1, PANK2, PANK3, PANK4, PCTP, PHF11, PIP, PLXDC1, PPCDC, PPCS, PRLH, PRLHR, PRSS8, PTCD3, RASD2, RBBP9, RPUSD4, RSRP1, SCGB2A2, SCGB3A2, SDCBP2

Column: ol-16-02-1736.nxml--Unnamed_6
Genes (30): CLTRN, FAABTP, SEMA4C, SERINC3, SERINC5, SETDB2, SLC16A7, SLC30A8, SLC36A2, SLC3A1, SLC51A, SLC51B, SLC6A18, SLC6A19, SLC6A20, SLC6A9, SLC7A9, SMDT1, SP8, SPICE1, SPINK9, SPINT1, ST14, STYX, SUGP2, TM2D1, TM2D2, TMEM126B, TONSL, TOX2

Column: ol-16-02-1736.nxml--Unnamed_7
Genes (26): TRMU, TSEN15, TSEN2, TSEN34, TSEN54, UBAP2, UNKL, UPK1A, UPK1B, UPK2, UPK3A, UPK3B, VEZT, VN1R1, VNN2, VPREB1, XAGE1B, XAGE2, YAE1, YIPF3, YIPF4, YRDC, ZCCHC17, ZFR, ZNF461, ZNF772
